Paper: PMC8193622
Gene lists read by software from the paper's tables and supplementary files (Rummagene). Names were converted to human gene symbols, whatever the organism studied; row order is not kept.

Column: main.nxml--Gene_symbol
Caption: (Fig. 1A). The top 10 proteins up- or down-regulated in HNPGL are shown in **Table 2**  Candidates of differential expressed proteins in HNPGLs compared to nerve controlsPMP2EPB41L3MPZFGL2PRXBCAS1SOD3MBPNEFMLTFNDUFA2RAB5CSLC25A3FAM21AGFAPNNTIDH3APMLNDUFA4NDUFA10
Genes (19): BCAS1, EPB41L3, PML, PRX, SOD3, MBP, SLC25A3, NEFM, PMP2, LTF, RAB5C, NNT, IDH3A, COXFA4, NDUFA10, GFAP, NDUFA2, FGL2, MPZ
